Paper: PMC7351711
Gene lists read by software from the paper's tables and supplementary files (Rummagene). Names were converted to human gene symbols, whatever the organism studied; row order is not kept.

Column: 41598_2020_68325_MOESM1_ESM.docx-1-Gene_name
Caption: designed against the identical region annotated in Infinium MethylationEPIC assay (Fig. 3A) (Supplemental Table **S1**)  Supplementary Information
Genes (6): ZNF706, LSMEM1, ILDR1, ASCC2, MAP3K13, NOL4L

Column: 41598_2020_Article_68325.nxml--Gene_name
Caption: top two CpG sites showing hypermethylation in DCI patients compared with non-DCI patients (Table **2**)  Methylation status and frequency of top 10 differentially methylated genes in delayed cerebral ischemia (DCI) and non-DCI patients following subarachnoid hemorrhageINSRCDHR5ILDR1NOL4LZNF706MIR640MAP3K13ASCC2LSMEM1LOC389641
Genes (8): MAP3K13, NOL4L, ZNF706, INSR, LSMEM1, ASCC2, CDHR5, ILDR1
